Paper: PMC12855016
Gene lists read by software from the paper's tables and supplementary files (Rummagene). Names were converted to human gene symbols, whatever the organism studied; row order is not kept.

Column: 42255_2025_1424_MOESM10_ESM.xlsx-Fig_7a-Human
Genes (10): SNCG, AOC3, ACVR1C, NPR3, PLAAT3, MMD, G0S2, ADORA1, SUCNR1, DBI
